Paper: PMC8717166
Source: Rummagene, which extracts columns of genes from supplementary tables. Genes are given as human symbols even where the study used another organism, and not in the table's order.

Column: main.nxml--Formulation_code
Caption: and model summary for mean particle size, EE, and drug release are summarized in **Table 2**  Characterization of itraconazole-loaded NLCs (F1-F10)F1F2F3F4F5F6F7F8F9F10*
Genes (7): ATP5PF, F2, F3, F5, F7, F8, F9
